Gene lists read by software from the paper's tables and supplementary files (Rummagene). Names were converted to human gene symbols, whatever the organism studied; row order is not kept.

Genes (53): MRPS7, MRPS15, MRPL23, MRPS18C, MRPL33, MRPL30, MRPL11, MRPL54, MRPL19, MRPS22, MRPL43, MRPS16, DAP3, MRPL53, MRPL40, MRPL4, MRPS33, MRPS17, MRPS12, MRPL28, MRPS23, MRPL14, MRPL22, MRPL47, MRPS11, MRPL1, MRPL18, MRPL17, MRPS34, MRPL10, MRPL12, MRPL24, MRPS2, MRPL21, MRPL2, MRPL41, MRPL13, MRPL20, MRPL36, MRPS5, MRPL55, MRPS10, MRPL15, MRPS35, MRPL9, MRPL3, MRPL27, MRPS14, MRPS6, MRPS9, MRPS21, MRPL46, MRPL16
Column: cells-08-01562.nxml--Higher_Plants
Caption: (49 in mtLSU, 44 in mtSSU and one of ambiguous provenance) have been identified (**Table 1**)  Comparison of Arabidopsis thaliana mitoribosome core proteins with their homologues in bacterial ribosomes and mitoribosomes of kinetoplastids, yeast and mammals. Mitoribosomal proteins (mtRPs) of the small and large subunits and mtRPs whose assignment to either subunit is unclear. The Arabidopsis mtRPs are colored to indicate their conservation with the bacterial ribosome (light orange and blue) and non-plant mitoribosomes (medium orange and blue). Proteins found exclusively in Arabidopsis are colored dark orange and blue. 1 Protein isoforms encoded by a family of paralogous genes. 2 The THXm protein has been found only in Thermus spp. bacteria. 3 ribosomal pentatricopeptide repeat proteinSmall SubunituS2muS3muS4muS5mbS6muS7muS8m 1uS9muS10muS11muS12muS13muS14muS15m 1bS16muS17mbS18muS19mbS21mbTHXm 2mS22mS23mS29mS33mS34mS35 1mS47mS75mS76 (rPPR1 3)mS77 (rPPR2 3)mS78 (rPPR3a 3)mS79 (rPPR3b 3)mS80 (rPPR6 3)mS81 (rPPR8 3)mS82mS83mS84mS85mS86mS87Large SubunituL1muL2muL3muL4muL5muL6mbL9muL10muL11mbL12m 1uL13muL14muL15muL16mbL17m 1uL18mbL19mbL20mbL21muL22m 1uL23muL24mbL25m 1bL27mbL28muL29muL30mbL31m 1bL33mbL36mmL40mL41 1mL43mL46mL53mL54mL101 (rPPR4 3)mL102 (rPPR5 3)mL103 (rPPR7 3)mL104 (rPPR9 3)mL105mL106Assignment to either subunit unclearmrpX

Paper: PMC6953067
